Paper: PMC4440827
Source: Rummagene, which extracts columns of genes from supplementary tables. Genes are given as human symbols even where the study used another organism, and not in the table's order.

Column: pone.0127811.s002.docx-0-mRNA
Caption: than 0.05 was considered significant. The respective levels of significance can be found in **S2 Table**  p-Values and mean expression values.(DOCX)  Click here for additional data file
Genes (19): CPT2 G6PD SLC2A4 ADGRE1 TAC1 CS LEP LIPE RETN IL10 UCP1 CPT1B SLC25A20 ADIPOQ CCL2 RB1 CD68 PNPLA2 FASN

Column: pone.0127811.s001.docx-0-mRNA
Caption: relative mRNA expression in the present study. Primers used for RT-qPCR are listed in **S1 Table**  RT-qPCR primers.(DOCX)  Click here for additional data file
Genes (20): RB1 TBP CCL2 CPT1B ADIPOQ TAC1 PNPLA2 LIPE FASN RETN SLC2A4 CD68 ADGRE1 CPT2 SLC25A20 CS LEP IL10 G6PD UCP1
